Source: Rummagene, which extracts columns of genes from supplementary tables. Genes are given as human symbols even where the study used another organism, and not in the table's order.

Genes (27): BTN2A1, BTN2A2, BTN3A1, BTNL3, BTNL9, CD274, CD276, CD40LG, CD47, CD48, CD70, CD80, CD86, CEACAM1, HHLA2, HLA-A, HLA-DRB1, ICOS, IDO1, IDO2, IRF5, LGALS9, TNFRSF14, TNFRSF18, TNFRSF4, TNFSF9, VTCN1
Column: 41598_2019_46491_MOESM1_ESM.xlsx-Table_S2_FET_GeneList-Immune_Checkpoints
Caption: during sequencing, as a precaution, we conducted a diagnostic analysis to confirm gene expression composition**1**  Excel Spreadsheet of Outputs

Genes (28): CDH1, CDH10, CDH11, CDH12, CDH13, CDH15, CDH16, CDH17, CDH18, CDH19, CDH2, CDH20, CDH22, CDH23, CDH24, CDH3, CDH4, CDH5, CDH6, CDH7, CDH8, CDH9, MMP1, MMP13, MMP2, MMP3, MMP9, ZEB1
Column: 41598_2019_46491_MOESM1_ESM.xlsx-Table_S2_FET_GeneList-EMT_related
Caption: during sequencing, as a precaution, we conducted a diagnostic analysis to confirm gene expression composition**1**  Excel Spreadsheet of Outputs

Genes (23): ATM, ATR, BRCA1, CAMP, CCNB1, CCND1, CDC20, CDC25A, CDC25B, CDC25C, CDK1, CDK2, CDKN1B, CHEK1, CHEK2, LIMK1, MAP2K2, MAP2K3, PRKAA1, PRKG1, RAF1, RB1, STMN1
Column: 41598_2019_46491_MOESM1_ESM.xlsx-Table_S2_FET_GeneList-Cell_Cycle
Caption: during sequencing, as a precaution, we conducted a diagnostic analysis to confirm gene expression composition**1**  Excel Spreadsheet of Outputs

Genes (35): AKT1, AKT2, AKT3, CXCL13, CXCR5, DOCK2, EGFR, EPCAM, ERG, ETS1, ETS2, ETV4, ETV6, ETV7, EWSR1, FLI1, ITGA2B, ITGB1, ITGB3, ITGB4, ITGB7, JUN, JUP, MAPK1, MAPK3, NDRG1, PIK3CD, PIK3R1, PLAU, PTEN, PTK2, SRC, ST14, TMPRSS2, YY1
Column: 41598_2019_46491_MOESM1_ESM.xlsx-Table_S2_FET_GeneList-Invasion_Migration
Caption: during sequencing, as a precaution, we conducted a diagnostic analysis to confirm gene expression composition**1**  Excel Spreadsheet of Outputs

Genes (44): ARRB1, ARRB2, CXCL13, CXCR5, DOCK2, GNA11, GNA12, GNA13, GNA14, GNA15, GNAI1, GNAI2, GNAI3, GNAQ, GNB3, GNG8, GRK1, GRK2, GRK3, GRK4, GRK6, GRK7, PIK3CA, PIK3CB, PIK3CD, PIK3CG, PIK3R1, PIK3R2, PIK3R3, PIK3R4, PIK3R5, PIK3R6, RAC1, RAC2, RAC3, RHOA, RHOB, RHOBTB1, RHOBTB2, RHOBTB3, RHOC, RHOG, RHOH, RNASE1
Column: 41598_2019_46491_MOESM1_ESM.xlsx-Table_S2_FET_GeneList-GCPR_Responsiveness
Caption: during sequencing, as a precaution, we conducted a diagnostic analysis to confirm gene expression composition**1**  Excel Spreadsheet of Outputs

Genes (53): AKR1C3, ANXA2, CCDC86, CCL5, CDCA7, CEP128, CHN1, CST7, CTLA4, CXCR3, DDX54, DHFR, DPP3, DUSP2, DUSP4, ENC1, EPSTI1, EZH2, F5, FABP5, FANCI, FBXO41, FCRL3, GZMK, HVCN1, ICA1, ITM2A, MAF, MAP3K9, MIMS1, MIS18BP1, MYL6B, PFN1, PMAIP1, PRR5L, PSMA4, RAB37, RGS1, SCO2, SHMT2, SLAMF6, SLC49A4, SYT11, TBC1D4, TIGIT, TIMELESS, TOX, TOX2, TSPOAP1, TUBB4B, UBE2A, UBE2L6, UQCRC1
Column: 41598_2019_46491_MOESM1_ESM.xlsx-Table_S2_FET_GeneList-Tph-associated_genes
Caption: during sequencing, as a precaution, we conducted a diagnostic analysis to confirm gene expression composition**1**  Excel Spreadsheet of Outputs

Genes (1644): A4GALT, AACS, AATF, ABCA4, ABCB4, ABCC1, ABCC5, ABCG1, ACAN, ACKR1, ACKR2, ACP5, ACTL6A, ACVRL1, ADA, ADAM10, ADAM15, ADAM8, ADAP1, ADCYAP1, ADGRF1, ADGRF5, ADGRL3, ADIPOQ, ADIPOR1, ADM, ADORA2A, ADORA2B, ADORA3, ADRB2, ADRB3, AGER, AGT, AGTR1, AHCY, AHI1, AHR, AIM2, AIMP1, AIRE, AKAP8, AKT1, AKT2, ALB, ALK, ALOX12, ALOX15, AMBP, ANG, ANGPT2, ANGPTL2, ANKRD42, ANPEP, ANXA1, ANXA13, AP2M1, APCS, APLN, APOA1, APOBEC1, APOC2, APOE, APP, AQP11, AQP4, AREG, ARF6, ARHGAP21, ARHGEF7, ARID3B, ARID5A, ARIH2, ARL5B, ARNT2, ARRB2, ASCL2, ATF1, ATF2, ATF3, ATG16L1, ATG7, ATP1B3, ATP6AP2, ATP6V0A2, AXL, AZI2, AZU1, B2M, B3GNT2, B4GALT1, B4GALT6, BACH2, BAK1, BANF1, BATF, BATF3, BAX, BCKDK, BCL10, BCL11B, BCL2, BCL2A1, BCL2L1, BCL2L11, BCL2L14, BCL3, BCL6, BCOR, BCR, BDKRB2, BECN1, BGN, BHLHE40, BID, BIRC2, BIRC3, BIRC5, BMP2K, BMP8B, BMPER, BNIP3L, BPI, BPIFA1, BRAF, BRD2, BRD4, BRIP1, BRMS1, BSG, BTC, BTF3, BTG2, BTK, BTLA, BTN2A2, BTN3A1, BTN3A2, BTNL2, BTRC, BUB1, C1QA, C1QTNF1, C1QTNF12, C1QTNF6, C2CD5, C3, C3AR1, C5, C5AR1, C5AR2, C6, C7, C8A, C9, CACNA1A, CACTIN, CADM1, CALHM6, CALR, CAMK2G, CAMK4, CAMKV, CAMP, CAPN3, CARD11, CARD8, CARD9, CARMIL2, CASP1, CASP4, CASP6, CASP8, CAT, CAV1, CBFA2T3, CBFB, CBL, CBLB, CCDC134, CCDC22, CCDC88B, CCL1, CCL11, CCL14, CCL18, CCL19, CCL2, CCL21, CCL22, CCL3, CCL3L1, CCL3L3, CCL4, CCL5, CCL7, CCN1, CCNB1, CCR1, CCR2, CCR4, CCR5, CCR6, CCR7, CD101, CD14, CD151, CD160, CD163, CD164, CD180, CD19, CD1D, CD2, CD200, CD200R1, CD209, CD22, CD226, CD244, CD247, CD27, CD274, CD276, CD28, CD2AP, CD300C, CD300E, CD300LB, CD300LD, CD33, CD34, CD36, CD38, CD3E, CD3G, CD4, CD40, CD40LG, CD44, CD46, CD47, CD48, CD5, CD59, CD5L, CD6, CD69, CD7, CD70, CD79A, CD80, CD81, CD82, CD83, CD86, CD8A, CD8B, CD9, CD96, CDA, CDC42EP5, CDC73, CDH12, CDH23, CDK5R1, CDK9, CDKN1B, CDKN2A, CDKN2B, CEACAM1, CEACAM3, CEBPA, CEBPB, CEBPD, CEBPE, CERS5, CFB, CFHR5, CFLAR, CFP, CGAS, CHMP1A, CHRNA1, CHRNA7, CHST1, CHUK, CIITA, CISH, CLCN3, CLEC10A, CLEC11A, CLEC1B, CLEC2D, CLEC4D, CLEC4E, CLEC4G, CLEC6A, CLEC7A, CLIC4, CLNK, CLOCK, CLTC, CNKSR1, CNOT7, CNR1, CNR2, COCH, COL1A1, COL2A1, COMMD1, COPA, CORT, COTL1, CPB2, CPNE2, CPNE4, CR1, CR1L, CR2, CREB1, CREBBP, CREM, CRH, CRKL, CRLF1, CRLF2, CRP, CRTAM, CRYAB, CSF1, CSF1R, CSF2, CSF3, CSF3R, CSGALNACT1, CSK, CSNK1A1, CSNK1D, CSRP1, CST3, CSTB, CTCF, CTF1, CTLA4, CTNNB1, CTSB, CTSC, CTSE, CTSG, CTSZ, CUBN, CUX1, CX3CL1, CX3CR1, CXCL1, CXCL10, CXCL12, CXCL13, CXCL16, CXCL2, CXCL3, CXCL5, CXCL6, CXCL8, CXCL9, CXCR2, CXCR3, CXCR4, CXCR5, CXCR6, CYBA, CYBB, CYCS, CYLD, CYP27B1, CYP2E1, CYP2J2, CYP2R1, CYP4F2, CYRIB, CYSLTR1, DAGLA, DBH, DCN, DDIT3, DEFB126, DEK, DEPTOR, DGKA, DGKZ, DHX58, DHX9, DIABLO, DICER1, DLG1, DLL1, DNASE2, DNMT3A, DOCK5, DOCK8, DOK1, DOK2, DOK3, DOK5, DPF2, DPH5, DPP4, DRD5, DUSP1, DUSP10, DUSP14, DUSP16, DYRK1B, DYSF, EBF1, EBI3, ECSIT, EDN1, EDNRA, EEF1A2, EGF, EGFL7, EGFR, EGLN1, EGR1, EGR2, EHF, EIF2AK1, EIF2AK2, EIF2AK4, ELANE, ELF1, ELF4, ELMO1, ELN, ENPP2, ENTPD1, EOMES, EP300, EPHX2, EPO, EPOR, EPS15, EREG, ERRFI1, ESR1, ETS1, ETS2, ETV1, EZH2, F10, F12, F13A1, F2, F2R, F2RL1, F3, FABP4, FADD, FANCA, FANCC, FANCD2, FAS, FASLG, FAT1, FAU, FBLN5, FBXL17, FBXO42, FCAR, FCER1A, FCER1G, FCER2, FCGR1A, FCGR2A, FCGR2B, FCMR, FES, FEZF2, FFAR3, FGA, FGB, FGD4, FGF1, FGF18, FGF7, FGFR1, FGFR2, FGG, FGR, FHL2, FKBP4, FLI1, FLT3, FLT3LG, FLT4, FN1, FOS, FOSL1, FOSL2, FOXL2, FOXN1, FOXO1, FOXO3, FOXO4, FOXP3, FPR2, FTH1, FYB1, FYN, FZD5, FZD9, G6PC3, GAB1, GAB2, GABPA, GABPB1, GABRA6, GAD2, GADD45A, GALR1, GAPDH, GAS6, GATA1, GATA2, GATA3, GCNT1, GDF15, GFI1, GFPT1, GHSR, GIPC2, GJA1, GJC1, GLI2, GLIS2, GLMN, GLRX, GNA15, GNAI2, GNAI3, GNB1, GNB2, GNG11, GNG4, GNLY, GOLM1, GPNMB, GPR132, GPR176, GPR18, GPR34, GPR4, GPR6, GPR63, GPR68, GPR75, GPR78, GPR84, GPR85, GPS2, GPSM3, GPX1, GRAP2, GRIK2, GRK2, GRM5, GRN, GSK3B, GTF2B, GUCY2C, GUCY2F, GZMB, H2AZ1, H3C14, HADHA, HAMP, HAVCR1, HAVCR2, HBB, HCAR2, HCST, HDAC1, HDAC11, HDAC2, HDAC3, HDAC6, HDLBP, HECW1, HERC5, HGF, HIF1A, HIVEP3, HLA-A, HLA-DPA1, HLA-DPB1, HLA-DRB1, HLA-DRB5, HLA-E, HLA-G, HLX, HMGA1, HMGA2, HMGB1, HMOX1, HNRNPA0, HNRNPD, HNRNPK, HOOK3, HOXA10, HOXA3, HOXA7, HOXA9, HOXB5, HOXD10, HP, HPGDS, HPX, HRAS, HRG, HRH2, HRH3, HSD11B1, HSF1, HSH2D, HSP90AA1, HSP90B1, HSPB1, HSPB2, HSPB3, HSPB6, HSPD1, HSPG2, HTR7, HYOU1, ICAM1, ICOS, ID2, ID3, IDO1, IFI16, IFI30, IFIH1, IFIT1, IFIT2, IFNA10, IFNA14, IFNA16, IFNA17, IFNA2, IFNA21, IFNA4, IFNA5, IFNA6, IFNA7, IFNA8, IFNAR1, IFNAR2, IFNB1, IFNE, IFNG, IFNGR1, IFNGR2, IFNK, IFNL1, IFNL2, IFNL3, IFNL4, IFNLR1, IFNW1, IGBP1, IGF1, IGFBP3, IK, IKBKB, IKBKE, IKBKG, IKZF1, IKZF2, IKZF4, IL10, IL10RA, IL10RB, IL11, IL11RA, IL12A, IL12B, IL12RB2, IL13, IL13RA2, IL15, IL15RA, IL16, IL17A, IL17C, IL17D, IL17F, IL17RA, IL17RB, IL18, IL18BP, IL18R1, IL18RAP, IL19, IL1A, IL1B, IL1R1, IL1R2, IL1RAP, IL1RN, IL2, IL20RA, IL20RB, IL21, IL21R, IL22, IL22RA1, IL22RA2, IL23A, IL23R, IL24, IL25, IL26, IL27, IL27RA, IL2RA, IL2RB, IL2RG, IL3, IL31, IL32, IL33, IL33R, IL36A, IL36B, IL36G, IL36R, IL37, IL4, IL4I1, IL4R, IL5, IL6, IL6R, IL6ST, IL7, IL7R, IL9, ILF3, INAVA, INHBA, INPP5A, INPP5D, INSIG1, IQGAP1, IRAK1, IRAK2, IRAK3, IRAK4, IRF1, IRF2, IRF2BP2, IRF3, IRF4, IRF5, IRF6, IRF7, IRF8, IRF9, IRS4, ISG15, ITCH, ITGA1, ITGA4, ITGA5, ITGAE, ITGAL, ITGAM, ITGAX, ITGB1, ITGB2, ITGB3, ITGB7, ITIH1, ITIH4, ITK, JAG2, JAGN1, JAK1, JAK2, JAK3, JMJD6, JUN, JUNB, JUND, KALRN, KAT2B, KAT5, KCNA3, KCNE3, KCNH2, KCNIP2, KCNK2, KDM4D, KDM6B, KDR, KEAP1, KHSRP, KIDINS220, KIF1B, KIR2DL4, KIT, KITLG, KL, KLF10, KLF13, KLF2, KLF3, KLF4, KLF6, KLK5, KLK8, KLRB1, KLRC2, KLRC3, KLRD1, KRAS, KRT1, KRT17, KY, LAG3, LAIR1, LAMA5, LAMP1, LAT, LAT2, LBP, LCK, LCN2, LCP2, LDLR, LECT2, LEF1, LEP, LEPR, LGALS1, LGALS3, LGALS8, LGALS9, LGALS9B, LGR4, LIF, LILRA2, LILRA3, LILRB1, LILRB3, LILRB4, LIME1, LIPG, LITAF, LPA, LPL, LRPAP1, LRRC32, LTA, LTB, LTB4R, LTBR, LTC4S, LTF, LTN1, LUM, LY6E, LY75, LY86, LY9, LY96, LYN, LYZ, LZTS2, MAF, MAL, MALT1, MAOB, MAP2K1, MAP2K3, MAP2K4, MAP2K6, MAP2K7, MAP3K1, MAP3K13, MAP3K14, MAP3K2, MAP3K3, MAP3K5, MAP3K7, MAP3K8, MAP4K1, MAP4K3, MAPK1, MAPK11, MAPK12, MAPK13, MAPK14, MAPK3, MAPK4, MAPK6, MAPK7, MAPK8, MAPK8IP1, MAPK9, MAPKAP1, MAPKAPK2, MARCKS, MARCO, MARK2, MAST2, MAT2A, MAVS, MBP, MC1R, MC3R, MC4R, MCOLN2, MDK, MED1, MED16, MEF2D, MEFV, MEOX2, MERTK, MET, MGLL, MICA, MIF, MLANA, MLST8, MMD, MMP13, MMP14, MMP2, MMP9, MNT, MOG, MOGAT1, MRC1, MRGPRX2, MRTFA, MRTFB, MS4A1, MSC, MSL3, MSR1, MST1, MST1R, MTA3, MTOR, MTPN, MUC1, MUC2, MUC5AC, MVP, MYADM, MYB, MYBL2, MYC, MYD88, NAAA, NAB2, NAMPT, NAV3, NBEAL2, NCF1, NCF2, NCF4, NCK1, NCOA2, NCOR2, NCR1, NCR2, NCR3, NCSTN, NDFIP1, NEK6, NEK7, NFAM1, NFAT5, NFATC1, NFATC2, NFATC3, NFIL3, NFKB1, NFKB2, NFKBIA, NFKBIB, NFKBID, NFKBIE, NFKBIL1, NFKBIZ, NHLH2, NKX2-1, NKX2-3, NLRC3, NLRC4, NLRC5, NLRP12, NLRP2, NLRP3, NLRP6, NLRP9, NLRX1, NMUR1, NOD1, NOD2, NODAL, NOP2, NOS2, NOS3, NOTCH1, NPC1, NPC2, NPLOC4, NPM1, NPPA, NPRL2, NPY5R, NQO1, NR1H2, NR1H3, NR3C1, NR4A1, NR4A2, NRAS, NRDC, NRP1, NT5E, NTHL1, NTN1, NUCKS1, NXF1, OGA, OGG1, OLFM4, OLR1, OPN5, OPRD1, OPRM1, ORAI1, ORM1, ORM2, ORMDL3, OSCAR, OSM, OSMR, P2RX7, P2RY10, P2RY12, P2RY4, PABPC4, PAEP, PAF1, PAK2, PARG, PARP1, PARP9, PAX5, PBX2, PCSK1, PDCD1, PDCD1LG2, PDCD4, PDCD5, PDE4A, PDE4B, PDE5A, PDE6B, PDK2, PDK4, PDLIM2, PDPK1, PELI1, PELI3, PF4, PGF, PGLYRP3, PGLYRP4, PHB1, PHLPP1, PI3, PIAS4, PIGR, PIK3CD, PIK3CG, PIK3IP1, PIK3R1, PIK3R2, PIK3R4, PILRA, PILRB, PIM1, PIM2, PIM3, PIN1, PIP5K1B, PIP5K1C, PKHD1, PKN3, PLA2G10, PLA2G2D, PLA2G2E, PLA2G4B, PLAAT4, PLAT, PLAU, PLAUR, PLCB3, PLCE1, PLCG2, PLEKHA1, PLEKHA2, PLG, PLK2, PLK4, PLP1, PLP2, PLTP, PMEL, PML, PMM2, POLR1G, POMC, PON1, POPDC2, POR, POU2AF1, POU2F1, POU2F2, POU5F1, PPARA, PPARD, PPARG, PPIF, PPIG, PPP2CA, PPP2R1A, PPP2R5C, PPP3CB, PPT1, PRDM1, PRDX1, PRDX2, PRDX6, PRF1, PRKAR2B, PRKCA, PRKCB, PRKCD, PRKCE, PRKCQ, PRKCZ, PRKD1, PRL, PRNP, PROC, PROCR, PRPF4, PRR7, PRTN3, PSEN1, PSEN2, PSG3, PSMB4, PSMB7, PSMB9, PSMD4, PSMD8, PTAFR, PTEN, PTGDR, PTGDR2, PTGER2, PTGER3, PTGER4, PTGES, PTGIR, PTGS1, PTGS2, PTH1R, PTK2B, PTMA, PTPN1, PTPN11, PTPN2, PTPN22, PTPN3, PTPN4, PTPN6, PTPN7, PTPRC, PTPRCAP, PTPRE, PTPRH, PTPRJ, PTX3, PURA, PYCARD, RAC1, RAC2, RAD21, RAET1E, RAET1G, RAF1, RAG1, RAG2, RAMP1, RAP1A, RAP1B, RARA, RARB, RARG, RARRES2, RASA1, RASA4, RASAL1, RASAL2, RASGRF2, RASGRP1, RASGRP4, RBCK1, RBM5, RBP3, RC3H1, RC3H2, RCAN1, RDH8, REL, RELA, RELB, RET, RETN, RETNLB, RFX5, RFXANK, RFXAP, RGS1, RGS10, RHO, RHOH, RIDA, RIGI, RIPK1, RIPK2, RIPK3, RNASE1, RNASE2, RNASEH2A, RNASEH2B, RNF128, RNF41, RORA, RORC, RPL13A, RPS6KA1, RPS6KA4, RPS6KA5, RPS6KB1, RPSA, RPTOR, RSL1D1, RTKN, RUBCN, RUNX1, RUNX1T1, RUNX2, RUNX3, RXRA, RXRB, S100A4, S100A8, S100A9, S1PR1, S1PR2, S1PR5, SAA1, SAFB, SAFB2, SAMHD1, SAMSN1, SARM1, SASH1, SASH3, SATB1, SCARB1, SCD, SCGB1A1, SCYL1, SELE, SELL, SELP, SELPLG, SEMA4D, SEMA7A, SENP6, SERPINA1, SERPINA4, SERPINB2, SERPINB7, SERPINE1, SERPINE2, SERPINF1, SERPING1, SFRP5, SFTPA1, SFTPD, SGPP1, SH2B3, SH2D1A, SH2D1B, SH3RF1, SHARPIN, SHB, SHC1, SHOC2, SIGIRR, SIGLEC1, SIM1, SIRT1, SIRT3, SIRT4, SIT1, SKAP1, SLA, SLA2, SLAMF1, SLAMF6, SLAMF7, SLC11A1, SLC16A1, SLC16A3, SLC25A4, SLC40A1, SLC4A1, SLC52A1, SLC7A11, SLC7A8, SLC9A3, SLPI, SMAD2, SMAD3, SMAD4, SMAD5, SMAD7, SMARCA2, SMARCA4, SMARCA5, SMARCB1, SMARCC1, SMARCC2, SMC3, SMPD1, SMPD2, SMYD5, SNAP91, SNCA, SNX17, SOAT1, SOCS1, SOCS3, SOCS6, SOD1, SOD2, SORCS3, SOS1, SOS2, SOX11, SOX4, SP1, SP100, SP3, SPHK1, SPHK2, SPI1, SPIB, SPIC, SPINT2, SPN, SPP1, SQSTM1, SRC, SREBF1, SSBP1, ST14, STAB1, STAG2, STAP2, STAR, STAT1, STAT2, STAT3, STAT4, STAT5A, STAT5B, STAT6, STC1, STIM1, STIM2, STING1, STK4, STK40, STX11, STXBP1, STXBP2, SUMO3, SUPT6H, SUV39H1, SWAP70, SYK, SYT10, SYT11, SYT15, SYT3, SYTL1, SYTL5, TAB1, TAC1, TAC4, TACR1, TACR2, TADA2B, TAF1, TAF12, TAF4B, TAF6, TAF9, TAL1, TANK, TAP1, TAPBP, TAS2R14, TAS2R16, TBK1, TBL3, TBP, TBX21, TBXA2R, TCF3, TCF4, TCF7, TCFL5, TCIRG1, TCL1A, TEC, TEK, TERT, TESK1, TET2, TEX14, TFCP2L1, TFEC, TFRC, TG, TGFA, TGFB1, TGFB2, TGFBR1, TGFBR2, TGIF1, TGM2, THBD, THBS1, THRA, THRB, TICAM1, TICAM2, TIFA, TIGIT, TIPE2, TIRAP, TLK2, TLR1, TLR10, TLR2, TLR3, TLR4, TLR5, TLR6, TLR7, TLR8, TLR9, TNC, TNF, TNFAIP2, TNFAIP3, TNFAIP8, TNFRSF10A, TNFRSF10B, TNFRSF11A, TNFRSF12A, TNFRSF13C, TNFRSF14, TNFRSF17, TNFRSF18, TNFRSF1A, TNFRSF1B, TNFRSF21, TNFRSF25, TNFRSF4, TNFRSF6B, TNFRSF8, TNFRSF9, TNFSF10, TNFSF11, TNFSF12, TNFSF13B, TNFSF14, TNFSF15, TNFSF18, TNFSF4, TNFSF9, TNIP1, TNIP2, TNIP3, TNK1, TNNI3, TNNT3, TOLLIP, TONSL, TOX2, TP53, TP73, TPO, TPP2, TPSD1, TRA, TRADD, TRAF1, TRAF2, TRAF3, TRAF5, TRAF6, TRAIP, TRAT1, TRB, TRD, TREM1, TREM2, TREX1, TRG, TRIM21, TRIM24, TRIM27, TRIM38, TRIM8, TRIP4, TRO, TRPA1, TRPM2, TRPS1, TRPV4, TSC1, TSC2, TSC22D3, TSHB, TSLP, TSPO, TSSK3, TTBK2, TXK, TXLNA, TXN, TXN2, TYK2, TYR, TYRO3, TYROBP, UBA7, UBASH3A, UBD, UBE2J1, UBE2K, UCN, UCP2, UFD1, ULBP1, ULBP2, UMOD, UNC119, UNC5B, UNC93B1, USF1, USF2, USP18, USP20, USP22, UTS2R, VAV1, VCAN, VCP, VDR, VEGFA, VHL, VIM, VIP, VIPR1, VIPR2, VSIG4, VSIR, VTCN1, VTN, WAS, WDR1, WFDC1, WNT5A, WT1, WWP2, WWTR1, XCL1, XDH, YBX1, YY1, ZAP70, ZBTB16, ZBTB32, ZBTB7B, ZC3H12A, ZC3H14, ZC3HAV1, ZEB2, ZFP36, ZFP36L1, ZFP90, ZFP91, ZFPM1, ZG16B, ZMPSTE24, ZNF132, ZNF140, ZNF141, ZNF184, ZNF274, ZNF354A, ZNF423, ZSCAN26, ZXDC
Column: 41598_2019_46491_MOESM1_ESM.xlsx-Table_S3_Upstream_Analysis-Upstream_Regulator
Caption: during sequencing, as a precaution, we conducted a diagnostic analysis to confirm gene expression composition**1**  Excel Spreadsheet of Outputs

Genes (18): CCR2, CD28, CD4, CXCL13, FOXP3, IL10, IL1A, IL2, IL27RA, LTA, NFATC2, POU2AF1, POU2F2, RELB, TBX21, TLR7, TNFRSF4, TNFSF13
Column: 41598_2019_Article_46491.nxml--Upstream_Regulators_of_M6_genes
Caption: could be a disease of metabolic dyshomeostasis, with inflammation a critical component of tumor progression**2**  Upstream regulators in the M6 (red) module that regulate tertiary lymphoid structure formationCD4TNFRSF1βTNFSF13βTBX21CCR2LTβPOU2AF1TGFβ1TLR7IL27RALTA (TNFβ)IL10NFATC2CD28TNFRSF4FOXP3IL1βPOU2F2TNF𝛼CXCL13IL2RELB

Paper: PMC6802083
